Paper: PMC10559167
Gene lists read by software from the paper's tables and supplementary files (Rummagene). Names were converted to human gene symbols, whatever the organism studied; row order is not kept.

Column: main.nxml--Proteins
Caption: screened out the five most interacting proteins, including AEBP2, CHIC1, DNAJC5B, OSCAR and PABPN1 (**Table 2**)  The prediction of RBPs interacting with 4 candidate transcripts of MIR99AHG in RNAct databaseAEBP2CHIC1DNAJC5BOSCARPABPN1
Genes (5): AEBP2 CHIC1 DNAJC5B OSCAR PABPN1

Column: mmc1.xlsx-S6_LncACTdb3_DownLoad_File-Ensembl_ID_1; mmc1.xlsx-S6_LncACTdb3_DownLoad_File-Symbol_1
Caption: Multimedia component 1
Genes (19): ABRAXAS2 ATP6V1G1 DCBLD2 DDX3Y DPY19L4 EIF1AX FOXP1 GPAT3 IKZF2 KIN LNPK RAB11FIP2 RGS17 SLC11A2 SLC25A24 SMIM8 SRSF11 THOC2 ZBTB43

Column: mmc1.xlsx-S7_miRDB-let-7e-5p
Caption: Multimedia component 1
Genes (6): ATP6V1G1 GPAT3 IKZF2 RAB11FIP2 SLC25A24 THOC2

Column: mmc1.xlsx-S7_miRDB-miR-320b
Caption: Multimedia component 1
Genes (5): DCBLD2 IKZF2 KIN RAB11FIP2 ZBTB43
